Gene lists read by software from the paper's tables and supplementary files (Rummagene). Names were converted to human gene symbols, whatever the organism studied; row order is not kept.

Genes (26): CXCL12 GDF10 FXYD1 PLAC9 PTX3 FGF7 ADH1B CYGB CCL2 ZBTB16 C16orf89 IL6 RSPO3 SLIT3 CXCL3 C7 CCN5 TNXB DCN CHRDL1 PLA2G2A HSPB6 PAMR1 PI16 OGN FBLN5
Column: 13046_2026_3765_MOESM2_ESM.xlsx-Fibroblast_gene_signatures-Supplementary_Table_2_Gene_markers_for_fibroblast_subtype_definition; 13046_2026_3765_MOESM2_ESM.xlsx-Fibroblast_gene_signatures-Unnamed_11

Genes (32): KDM6B CEBPA PID1 CCL8 GMFG C7 CCL2 LAMC3 CAPN6 FBLN5 NR2F1 TNFRSF10D LSP1 CXCL12 VCAM1 ITM2A PLPP3 PTGS2 CYGB FXYD1 GADD45G ZBTB16 COLEC12 DLK1 IL6 SCARA5 SNAI1 TAC1 F10 FMO2 PDGFD VEGFD
Column: 13046_2026_3765_MOESM2_ESM.xlsx-Fibroblast_gene_signatures-Unnamed_1; 13046_2026_3765_MOESM2_ESM.xlsx-Fibroblast_gene_signatures-Unnamed_12

Genes (22): CXCL11 EGFLAM RBP5 COLEC12 CYP1B1 C7 TNFRSF4 CCL8 CXCL3 CCL19 CXCL9 EMILIN1 VCAM1 F10 GGT5 PLXDC1 CCL2 IL34 CXCL13 CYP7B1 ABI3BP CXCL10
Column: 13046_2026_3765_MOESM2_ESM.xlsx-Fibroblast_gene_signatures-Unnamed_2; 13046_2026_3765_MOESM2_ESM.xlsx-Fibroblast_gene_signatures-Unnamed_13

Genes (39): COL6A3 LRRC15 PLPP4 P3H1 ITGBL1 OLFML2B COL10A1 FNDC1 P3H4 SEPTIN11 GXYLT2 ELN CREB3L1 CNN1 CPXM1 CCDC80 FIBIN COMP MATN3 COL14A1 CILP2 LOXL1 THY1 NBL1 COL3A1 SFRP2 P4HA3 COL8A1 SPON1 ISLR FBN1 COL11A1 SULF1 MMP23B ADAM12 GRP ASPN LRRC17 CILP
Column: 13046_2026_3765_MOESM2_ESM.xlsx-Fibroblast_gene_signatures-Unnamed_3; 13046_2026_3765_MOESM2_ESM.xlsx-Fibroblast_gene_signatures-Unnamed_16

Genes (28): TGFB1 TNN INAFM1 TGFB3 CST1 ELN LRRC17 GGT5 NKD2 COMP OLFM2 COL10A1 CST2 CILP TMEM204 TNFAIP6 ID4 HES4 THBS4 SEPTIN11 COL3A1 OLFML2B EDNRA LAMP5 LOXL1 COL6A3 HTRA3 THY1
Column: 13046_2026_3765_MOESM2_ESM.xlsx-Fibroblast_gene_signatures-Unnamed_4; 13046_2026_3765_MOESM2_ESM.xlsx-Fibroblast_gene_signatures-Unnamed_14

Genes (34): ELN CCN5 KERA PTGER3 ASPN CILP GAS1 FIBIN MMP23B COL8A1 COMP SMOC2 ITGBL1 COL14A1 CCDC80 CPXM2 COL3A1 FBLN2 OGN PDGFRL GRP TMEM119 DCN IGF1 CILP2 SFRP4 DPT RARRES2 NEXN IGF2 SFRP2 ID4 COL11A1 OMD
Column: 13046_2026_3765_MOESM2_ESM.xlsx-Fibroblast_gene_signatures-Unnamed_5; 13046_2026_3765_MOESM2_ESM.xlsx-Fibroblast_gene_signatures-Unnamed_15

Genes (80): TRIM22 CST3 MDK UBE2L6 TNFAIP6 TAP1 RIGI MX1 IFI16 CMPK2 MYL12A CIMAP1B PARP14 WARS1 XAF1 IRF7 BST2 HLA-E ISG15 VAMP5 IFIT2 THY1 LY6E PLAAT4 SAMD9L OAS2 APOL2 TYMP IFI6 PSMB9 USP18 HERC5 IFITM3 STAT1 IFI44 TNFSF10 PSME2 HLA-A IFIH1 IFITM1 IFI27 GBP2 EIF2AK2 NMI MT2A LAP3 IFIT3 TIMP1 GBP4 LGALS9 OAS1 HLA-C B2M CXCL10 MX2 PLSCR1 SRGN APOL1 OLFML3 LGALS3BP PLXDC1 OAS3 HLA-B RSAD2 SAT1 EPSTI1 CARD16 SAMD9 IFI35 IFI44L SLFN5 GBP1 HERC6 C2 TNFSF13B PTN ISG20 GMPR OASL IFIT1
Column: 13046_2026_3765_MOESM2_ESM.xlsx-Fibroblast_gene_signatures-Unnamed_6

Genes (68): GDF10 TNXB GPD1 PKD1L2 SPRR2F AGAP4 CAB39L MMP27 NPR1 PID1 VWF LIFR CYP4B1 CLEC3B HBB IL33 F10 TPSAB1 SH2D1A CDHR4 FZD4 LVRN TNNT3 NOVA1 MLXIPL CIDEA AKR1C4 SLC19A3 ADRB1 ZC2HC1B S1PR1 SCARA5 CYP3A5 C1QTNF7 CD34 MEDAG WNT11 SEC14L5 AGTR1 HBA1 PCOLCE2 EBF3 LRP1B DNASE1L3 GHR FNDC5 KCNA2 HBA2 ATP8B4 VIT HRCT1 KRT222 FAM180B CADM3 TRHDE LMO3 CTSG SMOC1 SLC1A2 LRAT CHRDL1 CYP21A2 NEGR1 ADAMTS5 CIDEC TNMD FBLN5 ECM2
Column: 13046_2026_3765_MOESM2_ESM.xlsx-Fibroblast_gene_signatures-Unnamed_7

Genes (193): PGF B2M ECRG4 GLUL HSPH1 MYADM ID4 MT1M YBX3 MCAM LTBP1 PPP1R15A TINAGL1 GPX3 CSRP1 PLPP3 NR4A2 ID2 PDGFA FADS3 FHL1 CD248 UACA RASD1 RRAD COL14A1 SERPINI1 TDO2 GEM HSPB2 ENTPD3 ITM2C ATP1B3 LMOD1 GOLIM4 GPRC5C S100A4 CCND2 DSTN MSRB3 ANXA2 NET1 CAVIN1 KCNMB1 BTG2 WFDC1 AGT LPP PHLDA2 HEYL CDKN1A TIMP3 SPEG ACTN1 DNAJA1 MT1X CASQ2 COXFA4 GBP2 OLFML3 TNFAIP6 MT1A FXYD1 DKK3 CEBPB CAMK2N1 PTN HLA-B AOPEP AKAP1 MT1E MTHFD2 TSC22D1 RGS5 HSPA1B SLMAP ID3 MYC SOCS3 NIBAN1 PPP1CB RHOB CYBA IGFBP5 RGCC MARCKSL1 HSD11B2 C12orf75 DUSP14 CCDC3 GADD45B FN1 CKB TAGLN BCAM MRGPRF VIM UNC5B PDLIM5 CAP2 CSRP2 NEXN CRIM1 FAM107B EGR1 NNMT MYL6 ELN RGS2 CRYAB HACD1 MYL9 TPM1 CAV1 HLA-A MMP11 C11orf96 NFIB RERGL ADAMTS4 ZFP36 ATF3 TIPARP CPE PPP1R14A PRSS23 PPP1R12B SORBS2 CLU OLFML2A HSPA1A FKBP5 ITGA8 NTN4 HLA-C RCAN2 TIMP1 NGF SERPINH1 FLNA HIGD1B CNN1 SSRP1 GADD45G LDB3 TPPP3 CEBPD MT2A COXFA4L2 SYNPO2 ADIRF PCSK7 SGCA IL6 FILIP1 AOC3 LHFPL6 HLA-E MYH11 NTRK2 CRIP1 PLXDC1 SBSPON PLP2 DEPP1 MFAP4 THBS1 SERTAD1 ACTG2 ACTN4 FGF1 THY1 PDK4 CCL2 TTLL7 S100A6 KCNA5 LGALS3BP BHLHE40 SLC25A4 IBSP HSPA8 TPM2 SELENOM RAMP1 PLN PALLD CALR SNCG JUN KLF4 ACTA2 PLAT
Column: 13046_2026_3765_MOESM2_ESM.xlsx-Fibroblast_gene_signatures-Unnamed_8

Paper: PMC13551799
